Paper: PMC11263205
Gene lists read by software from the paper's tables and supplementary files (Rummagene). Names were converted to human gene symbols, whatever the organism studied; row order is not kept.

Column: fimmu-15-1435701.nxml-Table_1-Protein_name
Genes (11): USO1 COG4 HYOU1 CUX1 EXOC2 SYNJ2 SNF8 COG6 USP6NL TBC1D15 RAB27A

Column: Table_1.xlsx-1_min_1_5fold_enriched_NSM2-protein_name
Genes (1571): RPS16 MAD2L1 DHRS7B RAD54B IQSEC1 RPP30 TRAM1 CDK2AP1 ARPC5 SQOR CHURC1 EEF1A1 CDK2 RRN3 BCL7C PSMG3 ILF2 URB2 MED16 PEX11B NKTR RPS25 STAG2 MAP3K4 THOC6 TMEM147 RAPGEF1 CSNK1D LIG1 DVL2 RB1 INPP4A QARS1 PPP2R1A CD2 EIF3F EIF2B1 R3HDM1 CLPB GFUS ESYT2 SNRPD1 GPN1 FAM76A SRSF8 TAF15 AP2A2 EIF3G VAV3 CDK6 CTPS1 TOP3A RASSF5 BCL7B SYNE2 UBA6 BTBD2 PIGO VAV1 EIF5B INTS10 PSMC6 EEFSEC NBEAL2 CNOT11 GNAI2 STK26 CLPTM1 NDUFA13 CDC7 MRPS30 ITGB2 ZNF747 UFL1 AP1G1 UBE2S RECQL5 MRPS11 PRKCI DDX49 SFXN2 ALG8 PDK3 BAG2 COG6 STAM LRCH4 PHKA1 PPP2R5A VDAC3 RAD51C RAB33B GEMIN4 PRPF3 ATP6V0D1 NT5DC2 FOXK2 NEMF VPS52 NMD3 NAA30 AFG3L2 RPL24 AIMP2 ABHD14B TAF5 MRPS26 HAUS4 MYC RPS4X RSRC1 DLG1 PPP3CC RPRD1B IGHMBP2 PTPN1 COPG2 DDX41 USP5 PPP2R5D DUSP11 NOM1 TRMT1 POLR2A RPAP1 AARS2 SEC61A1 MTHFD2 THAP11 TBC1D4 PUM1 WDR3 YES1 HSP90AB1 RINT1 RFC5 DOK1 GNL3L FKBP8 EFR3A DNAJA4 SMYD3 FARS2 PMPCB BRIP1 CCZ1B PRPSAP1 STRBP VCPIP1 FRG1 DOCK2 YARS1 WDR36 HNRNPL SF3B1 FUBP3 MLLT11 PPM1G GATD1 RAB5B ORC5 RPL35A PDS5A NDUFA9 ZNG1B BIVM-ERCC5 ZC3H7B RDH11 PSMA6 SLC20A2 RNF25 RNPS1 SASS6 RNF213 STK11IP PPP4R3A UBE2N ANAPC2 HNRNPA0 PPTC7 CTR9 GRPEL1 DAD1 SRM INTS6L LRCH1 CDK11B NSDHL RBM15B GBF1 TOE1 DYNLL2 NDEL1 BYSL CDC27 PYCR1 ARL3 KNTC1 FDFT1 DHX15 USP11 COG1 PPP2R5E ALG5 CCNL2 XRN1 RPS19 POLR2H IGF2BP1 PFKP MAP2K7 VPS39 PRPS2 ANAPC1 PPP6C RAB29 MRPS6 TAMM41 ELP3 XPO4 RB1CC1 HNRNPU VEZT PSMA2 MIOS KIF11 KAT8 UBE2D3 IQGAP1 UBE3B SAMD9 AP3M1 ATP1A1 VANGL1 CHCHD3 DHFR SLC25A20 PRAF2 YARS2 USP34 INTS9 PABPC4 ACAD8 FBRS SPAST RPL13A INTS13 DHX30 IPO9 ATP6V1E1 KCMF1 GRSF1 CYBC1 IGLL1 AKAP1 PCK2 MCM4 MEN1 TOM1 SLC25A1 EFL1 COPB1 NGLY1 NOA1 ARF3 CLPX IPO8 EXOSC2 TWF2 DDX17 WDR12 TUBGCP2 TNPO1 MAPK9 PPP4R3B SKP1 ETHE1 PABPN1 DHCR24 SCYL1 ATP5F1B EXOC8 GIMAP1 ELAC2 TUBA1A MTCH2 MRTO4 SEPTIN9 GTF2F1 ZNF24 ACAT1 CUL5 NRAS DDX28 TOP3B COPA PRPF38A TJP2 HSPA9 NEK7 CMSS1 POLR2J MLH1 PSMD5 NEDD8-MDP1 RBM25 ZBED4 UPF2 KDM1A SEC11A TYMS BARD1 ESCO2 PPP1R10 NHP2 SKIC2 LYPLAL1 MCM3 AARSD1 RCN1 PSMD12 IDH2 MCM3AP GPAA1 NUDT4 POLG SURF2 MYO9B NDUFB5 STK3 FASTKD4 CDC25C USP48 TBP KPNA2 FMNL1 RPS7 TRAPPC5 IRF3 AAR2 GNL1 CSNK1E RFC3 MRPL16 MRPL22 TKT RANBP1 CHD1 KRT16 ZC3H18 SPCS3 GLMN HYOU1 PRDX6 DGKA ZNF146 RPTOR ELP6 PKM UBE2E2 ALG6 DNAJA1 HLA-C MUTYH NUDCD1 ANAPC5 CPSF7 GAPDH SPTLC1 AP3S1 UNC13D UTP14A A2M RFC2 SHC1 PER1 DNAJA3 DNAJC11 U2AF1 SRSF5 SFXN1 HDAC1 DDX5 EXOC4 VIM PSMB2 SGSM3 POLRMT ZNF48 DAAM2 XAB2 PPIH ICAM3 MICU2 RPAP2 ARRB2 CPSF3 SSR4 HNRNPA2B1 CHUK FBXL12 UBLCP1 POLR2L PRRC2B MFN1 BAZ1A SNRNP27 TRIO ARHGAP4 KIF2C ANKRD54 HSD17B4 TRIM25 KBTBD8 CNP ARPC2 DOLPP1 MT-ND5 DMAP1 CHD8 NOP56 SLC2A1 DPY30 PRKCSH VPS35 PLEC GNA15 TSLIG3A NUP85 FANCG MRPS5 DCAF7 VPS33A PIGT CDC42 FBXO7 RPLP2 CWF19L1 CRYBG1 RTCA MCM5 SRSF1 PSMD3 RCN2 RPL14 SSR3 CCDC138 AKT2 VPS53 TOMM22 CDK1 RUNX1 WIPI2 MTA1 AP2M1 MTPAP ARL2 LSM8 DENND4C EIF3E RPS13 SUCLG2 POLR1A SLC25A17 NUP98 WDR77 GCDH KPNA3 MNDA NUB1 DYNC1LI2 PXDN SNRPD3 WARS1 CDK5 VPS13C MATR3 PELO UTRN SPDL1 AAK1 TOP1 PNN ACADVL CERS2 METTL15 TRIM28 LPXN PRPF6 SAAL1 PAF1 SYNRG TMEM165 HSPA4 PDHB TUBB6 RIOK3 PDCD6 PRPS1 CCT3 RPL26 NOB1 ANAPC7 ZC3H15 CMPK2 VAV2 NF1 RBPJ ATAD3B RRP1 VPS33B RBM7 NCAPG2 RBM15 SLC3A2 SMPD4 UQCRC2 NOC3L DDX39A GTF3C1 L3MBTL2 ERI1 GSK3A DTX3L MTA2 MGA EIF1AX EDEM3 STOML2 EPRS1 FASTKD2 SF3A2 RPN1 CCT7 RAF1 CD47 ACBD6 TRIP12 VDAC2 MLLT1 TMEM126A RBM4 PDHX RPS20 LDHA AMPD2 TMCO6 COMMD2 TRIP13 CRNKL1 PLEKHA2 TFB1M MCU DDX51 SRPK1 FADS2 NUBP2 IP6K1 MMS22L IL2RG GSTK1 TRIM32 NPEPPS NEDD4 OLA1 FOXRED1 NUP210 CAPN1 ULK3 MBD3 MTX1 ERGIC2 AASDHPPT PRAME CLPTM1L KRT17 GRB2 NUP107 PRP4K ASB3 TNPO3 RBMX COIL DTYMK UBR1 USP6NL TMEM209 ZNHIT2 POLR1C PSMD4 COPE ATP6V1F RBFOX2 ZCCHC4 VIPAS39 TRNT1 PES1 GABPA LEO1 WWOX ZSCAN29 CCP110 SPTBN2 UBE2L6 ZNF148 PHB1 MAGED1 MRPS35 RBM22 TACC1 RBM19 WDR6 TCERG1 AP3D1 THUMPD3 PSMD11 CDC123 SUCLG1 ARID1B PARG SDE2 TELO2 KPNA6 XRCC5 ATRX ATAT1 C17orf75 MRPL44 LRWD1 RABGAP1 DOCK10 NSUN5 CHEK1 ALG1 PFKL RPS5 PDCD2 TBL1XR1 RTRAF PLAA LRRC8A GUF1 ARHGAP9 SMC5 DCP1B PIH1D1 RPL7L1 DDX20 LETM1 FARSB MDN1 HSPD1 LDLR TGFBRAP1 ELAVL1 PCID2 TNPO2 RRAGA ACBD3 TTC27 RANBP9 BTAF1 LARP4 PUF60 SLC12A7 CAMK4 TMEM11 DPF2 SBF1 RPL10 FUS SPCS2 POLD1 SUPT16H UVRAG NDUFB6 PSME3 ADD1 NUMA1 ARF5 IDH3A LRPPRC NUP93 PDPK1 UPRT ALAS1 PRKACB UBR4 NTHL1 WRNIP1 BZW1 SSBP2 ZNF592 MACF1 CIAO1 HAUS8 HDLBP IPO5 COMMD3-BMI1 USP39 MYH8 LUC7L2 FASTKD5 KRT37 EEF1A2 PHB2 LMAN2L AIFM1 KAT7 AFG2B PUS7 FEN1 ZNF354A DIAPH2 SMC1A PCYT1A ITPA ZDHHC17 VPS4B DLGAP4 DAP3 CHTF18 MAP2K3 SHCBP1 RBM39 CDK18 BOD1L1 EAPP NCOA5 PRPF4 BMS1 ELOC YIPF3 INTS7 PLK1 DENND4B CAB39 SCML2 GANAB NCKAP1 CANX ACTN1 SLC25A6 MAK16 GIMAP4 TSNAX KDM5B UBE2I KRR1 ORC3 THUMPD1 RBM17 CPSF6 DEPDC1B HELLS WRN LSS ERAP1 AMMECR1 LGALS3BP UBE2L3 ADRM1 NLRC3 FBXL18 CEP250 DCP2 SCFD1 ARCN1 ITPRID2 PPME1 TRAP1 SMARCA2 RUSF1 DCPH1 MSTO1 DAPK3 MON2 OXA1L SLAIN1 SAE1 SLC25A3 U2SURP EIF4G2 SEC61A2 GTF3C5 GPATCH1 TMEM33 INTS4 FAM53B TIMM50 ENO1 ETFB ME2 COPZ1 PRKAG1 DYM TMED10 ZSCAN25 EEF1G EIF3K PSMD1 RPS6KB2 NUP58 MAP2K2 PSMD14 DCTN1 RHOG GTF3C4 TTK RPN2 GCLM PRKCQ SLC1A4 STRAP NAE1 EXOSC3 POC1A TUBGCP3 DHX9 SUDS3 KPNB1 PLEKHG4 H1-4 NAA10 CCDC86 ATP6V1H PYM1 MRPS2 ZMYM2 ATP13A1 DRG1 SLC25A5 KIF2A TAF5L PDK1 EXOC6 HNRNPH1 ISG15 RNFT2 INTS1 ZNF496 WDR11 TRAPPC2L IFT25 ANKFY1 STT3A CCAR2 CSTF1 HIP1R EMSY SNRNP200 ANKLE2 GNL2 ACAD9 TRRAP LPCAT3 SAC3D1 NDUFS7 ZNF217 RPLP0 GTPBP1 RGS12 CSRP1 GPHN RPL38 ERAP2 THOC1 HAX1 ANKRD17 GNPAT GCAT GART PSMD6 MORF4L1 TMEM38B CDK7 EMC1 EIF2AK2 NDUFA5 YY1 STK39 TRAPPC11 COMMD4 TFB2M ALDH18A1 FARSA RABL2B BAHD1 GALK1 DDX52 DCAF15 RPL11 RDH14 GEMIN5 ZNRD2 MCM6 SEC63 PYCR2 CTDNEP1 DDB1 IRF2BPL CSDE1 TFAM EMC3 ARMC10 ARGLU1 SAR1A AIMP1 DNMT1 CRTAP HOOK3 CCT6A XPO7 HAT1 SDR39U1 DDX19A HUWE1 GLYR1 FASTKD1 PYGB TBC1D22A ACADSB PRIM1 RTTN IGF2BP3 ASB6 ITGA6 NUDT21 RPS12 RPS26 SLX9 CEP55 DIS3 IPO11 MRPS14 FDPS PIKFYVE SPICE1 SUGP1 CENPF TAF8 LIG4 POLDIP2 NOP58 SORD GMFG FOCAD MDC1 HDAC2 FYTTD1 ZBTB35 BPIFB1 HACD3 COTL1 EIF4E2 HSP90B1 MRPL43 NSF PPP3CA IFT56 FLII FOXK1 WASHC5 MTREX RPL23 UBXN1 TTC21B GSTP1 IKBKB FBXO22 SUN1 MCM7 TMCO1 KDM2A EXOC3 RNF138 TRMT5 TXLNG EIF3D CSNK2A1 DCAKD SYNJ1 HERC2 RO60 VRK1 HNRNPA3 NDUFA10 ROCK1 NDUFS2 HNRNPF RFX1 TRMT112 STOM NUCB2 DNM2 RPS11 SNX8 DNAAF5 DHX40 KIF1B PTDSS2 DHPS PSMC3 METTL13 NDUFA6 CHI3L2 HNRNPDL AP5B1 TRIM27 NRM POLR1F BLTP3B GMPPA PPIA UNC45A NOP9 MKRN2 CLPP UCK2 CYB5R1 ABCD2 TM9SF3 NUP43 EMG1 GTF2H2 TXNDC9 DNPEP USP3 NEIL3 BZW2 ACSL3 ARHGAP15 LCMT2 ELOB AP1G2 NXF1 CCDC47 C1QBP TRIM14 LIMK2 IWS1 THOC2 DGAT1 RPL22 LMNB2 CAMK2G CDK5RAP3 UTP11 SSRP1 PCBP2 PIGU PDIA6 NVL SAMM50 KIF4A STARD9 IFIT5 ATAD3A OGFR INTS6 GEMIN6 IMMT ZNF32 TOP1MT IFRD1 ECHDC1 EIF4A1 LPCAT1 COPB2 ZNFX1 ORC4 CPSF1 PRPF40A PPIL2 CCT6B DYNLRB1 LRIF1 DNAJB11 HGH1 ATF6B NPRL3 UBE2K MOB1B UNK RPS28 AGO1 DOCK11 ERGIC1 ARMC1 NELFB PARP14 PSAT1 AURKB TRUB2 TRAPPC1 TUBB2A RTN3 SEMG2 DHX33 PRKRA ATP5F1C GAR1 RACK1 SRSF11 KANSL3 OPA1 IARS1 UTP6 PSMA4 MPRIP LRCH3 CLIP1 SNTB1 DDX1 THOC3 SLC30A7 CENPV CNOT10 SLC25A4 PSMA7 FAF2 CLIC1 MARS1 LDHB RASA2 RARS1 SRP68 TRIM56 PDXP RNASEL GTSE1 MYH7 EXOSC9 DHX57 GOLPH3 DROSHA LIG3 KEAP1 NFKB2 LCLAT1 BUD13 RPS15A HS1BP3 DNM1L HSDL2 GPI PSMC5 EIF2B3 RAB3GAP2 RAP1GDS1 CIP2A PHGDH EEF1AKMT2 DEGS1 CSNK2A2 ALYREF LRRC40 MAPK1 RPL10A PUM3 AQR ARHGAP26 RPL5 FYCO1 SRSF10 TRAF6 TBC1D7 ACSF3 EHD1 TUBGCP4 A2ML1 HDHD5 CBX3 EEF1E1 MAPK8IP3 SLC25A32 SOAT1 XRCC6 MAPRE2 SCCPDH ADAM10 JMJD4 ARFGEF1 RPL17 APTX LUC7L3 DDX18 RIMOC1 GSK3B KCNAB2 INTS8 SRP14 XRCC3 PCNA DECR2 HSDL1 SLC25A11 USP7 RPS24 BCL11B DDX3X PPFIBP1 RXRB CUL4B WDR83 EIF3I ATP5F1A PEX3 NAMPT L2HGDH UTP18 RFT1 FASN CYP20A1 MTMR2 GID8 NCAPH MYO1G NDUFAF1 ATXN10 TOMM40 CBLL1 ARF6 CCNH WDR82 FAR1 PARK7 TUBB4B DDX55 NONO MAPK14 THOC5 RAB27A AFAP1 MT-CO2 KTI12 BOP1 DNAJC13 AP2S1 ANKMY2 TOP2A EIF3B CDC45 SPC24 CAND1 PDXDC1 KRT14 RPL23A HMG20A CDK4 GOLGA7 PLIN3 PRIM2 MYEF2 USP15 PNO1 USP37 TSFM ANAPC10 RNH1 PPP2R1B DICER1 ARL1 CCT2 SF3B3 STK38L TYW3 NIFK URGCP ARMC8 CLTA EDC3 COPG1 NCLN INTS2 IRAK1 NUP133 FAM204A MRPL39 YTHDC1 FEM1A THEM6 ZBTB10 CSE1L LBR LZIC SH3KBP1 DYNC1LI1 MED17 EIF2B4 ZMYM1 RPS3A KIFBP IKBKG SRRT POC5 ARL6 HADHB RARS2 ADSL USP9X SET GTF2H5 RFC4 ITPKC RNASEH1 BACC1 VIRMA ATR RICTOR MITD1 INTS11 GPAT4 USE1 WDR75 SAP30BP VAMP7 TUBG1 VPS50 PI4K2A MAP4K4 PRORP NAA35 IDI1 ATP5PB MAD2L2 NDUFB4 MCM2 XRN2 PNMA2 C1orf198 NSD3 TIMM17B ATP5PO RPS6KA3 MICAL1 UQCRC1 EMC4 SIKE1 MPC2 UFM1 SUMO1 COPS2 AP1S1 PRDX4 RASSF2 RPL22L1 PMPCA UPF3B PRKCH RTCB MRPS10 CLASP2 AMMECR1L PPHLN1 ARL6IP4 LARP7 FBXO21 NAT14 EIF4E AGPAT5 TRIOBP AHCYL1 DCAF13 HSD17B12 DYNC2I2 RUVBL2 CASP8 BRAT1 AP2A1 DDI2 MAP3K1 RASAL3 SF3B6 ACAA1 RNF2 TBCE PGP BAG5 LSM4 MAGOH VDAC1 PGM2L1 ATAD2 BPTF PPP2CB STK33 HPF1 PSMA3 PSMB3 LRRC42 DGCR8 NSUN2 UBE3A CIAO2B TFRC RANBP10 SCLY PDCD10 PRKAA1 MRPS21 CCT4 MTHFD1 RSRP1 SKP2 SEH1L DDX11 NUP62 RABL6 TUBA1C SBNO1 SMG5 SMARCAD1 RAB28 ACOT7 ELP1 EXOSC10 DNAJC2 GRK3 LSM14B PLRG1 SFXN4 PRPF31 BEND3 MICOS13 USO1 EHD4 RBM27 TAF9B SRP54 RPL27A CISD2 RMDN3 USP14 WDR48 ATP5ME PYCR3 SEC11C RPS6KA1 NUDT2 RBBP4 SBDS COXFA4 DYRK1A IFI16 EIF4A3 TRABD NDUFAF4 PGAM1 ARMC9 PANK2 DPY19L1 NOP2 TMEM97 KPNA1 POLR2C ACLY RIOX2 SEC23B DNMT3A HSPBP1 OXSR1 SLC39A7 CDKAL1 MED23 ARHGAP1 DTL PATL1 OAS2 WDR5 MICU1 PHC2 SF3A3 PAXBP1 DEK NDUFB10 PRRC2A SNX2 ESF1 DNAJC9 PSMG2 STK4 UTP20 EIF2S3 RPL31 ERCC2 CUX1 RAB15 RPS2 USP10 DPP3 UBE3C SPTLC2 BIN2 MAP4 TONSL PGM2 MYO18A NPM1 IPO4 NDUFB3 ATP11A EIF3A ITCH ITPR2 IARS2 MMS19 POLR2E RIGI DCAF1 CIT SGO1 PTPRC GDAP2 EIF4ENIF1 ABI3 CNOT7 EIF2B2 MAP2K1 ACAP1 ARF4 SRPK2 CTBP1 TM9SF2 AKT1 OSBPL8 UBE4B RING1 TUBB TNRC6B PDIA4 ECSIT RPL9 CYTH1 PIGK AURKA TKFC MTFP1 TSEN54 DARS1 SNRPB PSMB4 LONP1 POLE FAM76B GLS SNRPD2 MRPS25 RANBP6 PEX6 NUCLEOLIN TRIM4 TBCD CTSV FXR1 STAT1 AHSA1 NBAS ST7 NME7 FAM120A CUL1 DDOST MAGED2 KRT6A BCCIP ATP5MF-PTCD1 UMPS TUBB4A HADH ATP2A3

Column: Table_1.xlsx-2_min_1_5fold_enriched_NSM2-protein_name
Genes (821): AP4B1 RFX1 TSFM DOT1L CST1 DIS3 TUBE1 POLE2 RIC8A CUTA ALG6 NOL11 KRT77 SDE2 SRSF9 STK24 P3H1 PKM VPS45 SEPTIN9 ORC3 GPATCH8 TAF5L RRAS2 PPP2R5D RPL5 GATAD2A EIF2D SAP130 USE1 RUFY1 ZMYM2 GTPBP2 CPOX PTPRA AARS1 HNRNPA1 BOD1L1 RPL26L1 PDCD7 TSLIG3B FDXR RNF113A ADPRS CCDC61 DAD1 ARID4A TBC1D15 PARP16 DHX38 PTRH2 PSMB4 RLIM YIPF5 WIZ DCAF7 USP5 PACS1 MAP4 RAC1 GTF2I PIK3C3 CHD5 RIOX2 RBM14 NFS1 MTX1 ADNP CUL4B MRPS26 NUCLEOLIN RHEB LUC7L2 SLC35B2 NR2C2 CEP76 GPD1L SYNJ2 CNOT10 PIGO ADSL LAP3 ORMDL3 POLA2 OSGEP TP53RK CDKAL1 VPS26A DDX3Y RAB4B CLASP2 DENND4A GTF3C2 NIFK CEBPZ PHKA2 LUC7L IKZF1 LSS ACTL6A MLF2 CBX4 GBP1 RBM4 AIMP2 PMPCB PSMB5 NOP2 EIF2S3 NDUFV1 PES1 UQCRC2 GANAB VARS2 TXNDC5 SSH2 POLR2E ARHGAP17 HYOU1 CLPX NAT1 MRTO4 TMEM131 ZNF121 PNO1 MTMR14 PRP4K MTCH2 H2AZ2 CEP350 SARS1 MEX3B MCM7 MRI1 ZC3H11A NELFE SAFB OGT KMT2C DPY19L1 COG4 SRSF2 BRD1 BZW1 PDS5B MED23 GCFC2 FAM76B SNRPD2 TGS1 STIM1 NSF MED27 CDC23 DDX5 SEPTIN6 RPGR PANK2 BCCIP RPS20 ASS1 GPKOW FAM76A PPIG RANBP1 RNPC3 SREK1 STIM2 CDK2AP1 PGM2L1 LDAH ASPM SFXN2 COPZ1 EXOC2 NDN RPSA VWA8 DHFR GTF2H1 KPNA1 SESN2 SFXN1 LCLAT1 INTS5 UBR2 HSP90AA1 SLC12A7 GSE1 STAG1 EEF1AKMT2 UNC45A IPO8 UBE4B XPO7 MTCL1 NUDT4 PMS2 NDUFAF1 SMC4 YEATS4 BCL7C CHCHD3 RPL6 UGDH PRKAR2B LIG1 CTDSPL2 ARAF TCF12 CAD ARGLU1 UBE2S PARP12 LIMD2 BICDL2 STK26 DNAJC10 DERL2 RNASEH2B FERMT3 LGALS3BP WDR37 JADE3 COASY HNRNPM MED16 ITPR1 BAP1 UPRT KLC4 SENP1 ASCC3 RALGAPA2 EZH1 MED4 FAM219A DSC2 NCBP1 GPI MBD2 CFAP20 DSN1 GTF3C6 PDXP CDK7 ACAT1 KIF21B GSK3B PPP6R2 PCBP2 PPIH CHERP ZNF124 EIF4A2 GTF2F1 BRD2 HPS3 NOSIP ZNF407 XPO4 CEP131 DNTTIP2 KIN EIF3I RPS13 PIGT EPC1 BNIP2 SAMD1 MAP2K3 GALK1 DNAJC7 SEC24A IRGQ RNF14 KANSL3 TIMM23 SLC20A2 MAP2K1 ZNF611 SUPT16H MRPL24 CHI3L2 YJU2 CTBP2 CCAR2 SBNO1 TAF1 RHBDD2 GATD1 EIF3G ELL GIGYF2 NDUFC2 IST1 WDR45 DLAT EEFSEC ATP5PB RPS27 OLA1 MYC PDIA3 ACTR8 ZNF574 TIMM50 RFC1 SMARCA5 GALNT2 IPO4 LTN1 ASF1A ZBTB1 NELFB SF3A2 NUP85 BRD8 ZNF326 VIM HNRNPL XRCC3 SRRM2 IGF2BP1 VPS18 DAP3 TIA1 VPS11 PCM1 OXCT1 DLGAP5 HSPE1 ARHGAP9 CHKA RLF IWS1 ELMO2 MOB1B MLST8 CDC25C NUP160 RNF168 AK6 DHX40 PELP1 PEF1 NUP205 KPNB1 NSUN6 SF3B6 CHUK CDC20 LARP7 RPS28 UTP23 MOB3A WDR4 BAZ2A MBOAT7 CHD4 PARP1 HEATR6 MRPS18B TPP2 PPP3CA SLC27A4 LIG4 YARS1 NDRG3 IARS2 FBXL18 STAT5B FEN1 DDX46 ALG1 MED24 DHX57 FBXW4 HDDC2 JARID2 DHPS SNRPF SURF2 MRPL16 CUX1 CBFA2T3 ZNF616 TEX30 FBXO38 HK1 WDR11 PDCD10 ARMC6 C8orf33 SCAPER CHD1 GAPVD1 RACK1 CDCA5 RAB2B EIF1AX RB1 TFRC TMEM209 NEDD1 NONO FAM120A BRD4 TSPAN1 NCAPH2 EIF4E2 HNRNPU PTBP3 HLA-C MYH10 TRAF2 SAE1 ZNF292 TJP2 PTPN2 RBM34 ARID2 RNGTT TADA1 UBE2G2 MPG NR2C1 TBC1D8 BABAM1 S100PBP EMSY PSMD13 OTULIN ELOB ACSF3 HNRNPH2 CNTLN EIF4G2 USP6NL MSTO1 HECTD3 TMEM68 NUF2 TRAM1 RDH11 ING5 TRAPPC8 TERF1 SENP3 ASH2L YTHDF1 NUP188 SPG11 SNRNP70 GRAMD1A TPR CCDC137 FSAF1 CSTF3 TOE1 TUBA1A SRSF4 BRK1 PRKACA FGD3 NAA10 GFUS CUL2 KLHL6 VCPIP1 IKBKG LCMT2 ZC3H8 EYA3 MCUR1 DARS1 AKAP8 RABGAP1L CLPP SMC5 ERCC3 SREBF2 RRN3 CTBP1 POLR1G RSL1D1 CDC45 VAV1 HP1BP3 ATPAF2 IDH3B BRIP1 COG6 GOLGB1 PWWP2A ZMYM3 DOCK10 MAU2 BIVM-ERCC5 EIF2S2 ZNF451 SIN3A INTS3 HPF1 COG3 ELP3 MEN1 TBC1D9B MBTD1 ZNG1B THNSL1 GOLGA3 COG5 GSTK1 ACBD6 SLC25A3 PSMD6 PPP1R13B UFL1 RPN2 ARHGEF1 SNX5 PDK3 TEX264 DDX28 CUL1 SRSF10 MTA2 OSBPL9 ZKSCAN1 SUPT7L RBBP4 PNN GTF2E2 APC NSMCE3 BLVRA WRNIP1 COQ8B SMARCC2 TMEM11 LARS2 CYB5R4 MORF4L1 SUZ12 IGLL1 CDK18 NOC2L SNX6 TLN2 USP15 ZBTB40 HACL2 TOPORS OSGEPL1 MAP4K4 RPL31 SIKE1 LMNB2 ALG11 NSUN5 USP24 FARSB MIER3 RPS6KA3 HAUS1 COX7B MRPS11 SNX17 IDH3G TBL1XR1 HSD17B4 LRCH4 EIF3F PARVG VAC14 ARHGEF18 AP1S1 TARDBP PAICS NEDD4 NUP35 DYNC1H1 ABHD14B ATP6V0D1 CHTF18 NOP58 YTHDF2 UIMC1 SEC13 XPR1 CSTF2T GLUL EMC3 TDRD3 SEMG2 PPP2R5E NCOA5 HSP90AB1 DRG2 NUP107 PPFIBP1 SETD2 AGPAT5 HSD17B10 ZNF316 RAP1GDS1 SRRT SSR3 SEPTIN1 PPP4R3A DPM1 DDA1 LAGE3 SMARCD2 MYD88 MRPL23 UQCRC1 COQ5 GPAA1 SLC9A6 CSTF1 SLC25A32 AGK MRTFB HBS1L RAB27A SF3B2 SMARCB1 KAT8 HSD17B12 EIF2A MALT1 MYO1D PHGDH PSMD8 TASOR2 CPSF7 TRMT6 CCNB1 ATP5PO NCAPD2 MYO5A EIF3A GPS1 ZC3HC1 MYH8 SCYL2 LATS1 TAF8 HIRA GRPEL1 BRCC3 TAF10 MCM2 TMPO PRDX4 CBX5 UBE2E2 CDK5RAP3 CCDC88A METTL16 MYH9 HS1BP3 ATG7 CDK9 MELK PMPCA GPATCH1 TMCO6 BECN1 WTAP TNIP1 SUDS3 ATF6 UHRF2 USP1 ACAP1 HAUS4 RANBP3 TOP2A UQCRQ VPS25 PCYT1A SUMO1 RAD21 RFC3 BAZ1B ABHD12 WDHD1 URB2 GMFG PPP2R2D ZBTB11 PPP3CB RPL26 LCORL ACSS1 FBXO21 PRPF31 SNF8 MAP4K1 MAP1S NUP88 NAE1 PINX1 EIF3C LIMK2 ERCC6L CDKN2AIP RPL28 POP1 GATAD2B RASGRP1 HSDL1 HNRNPUL2 UBR4 VRK1 WAC PLEC RFK POLR2B DHCR7 EIF4E JAK3 IRAK1 MT-ATP6 ATXN10 QRICH1 PHKG2 GLS ADRM1 QARS1 CACUL1 MRPS15 TTC5 SPTY2D1 COTL1 TMCO1 EIF3E RBM6 CPSF3 MAD2L1 PEX6 SRGAP2 DTYMK AKAP17A ACAA1 PRDX3 ITCH SEC11C PBXIP1 MRPS9 CCZ1B KLC2 TWNK CDC16 KPNA6 ZAP70 DDX6 CACTIN USO1 NEU3 NDC1 PSMD3 TOP1 UBTF TSEN54 NSMCE4A RBBP6 MIOS ABCF3 RBM12 MRPS22 CMTR2 MAGT1 ATP5ME RAD23B FASTKD4 STRIP1 SMG7 NUP93 NAA35 SRPRB POLR2J COMMD3 HADHB EIF2B2 RIC8B TKFC VPS39 SUCLA2 MCM6 MAP2K2 ECSIT ZBTB21 SQOR TMEM87A CDK12 PSMD4 RAD17 RBBP5 EIF4A3 SNX2 MRPS16 NEMP1 AURKB DDX59 HLA-E TCP1 TRIM56 AUP1 SLA TMEM126A BYSL RPL21 PPM1F CIP2A GLYR1 ACADSB PRPF6

Column: Table_1.xlsx-5_min_1_5fold_enriched_NSM2-protein_name
Genes (215): NAT1 TARS3 DOP1B GSK3A ZNF71 YTHDC1 GIPC1 PRPF3 HSP90B1 WDR48 HSP90AB1 GLS FH RPL31 SFXN1 DNAJC10 MYD88 MAP2K2 ALYREF ORC2 HSD17B4 TAP2 NDUFV1 SMCR8 SRSF5 PKM SRSF8 JADE3 AP2A2 CAST ARHGAP25 IRF2BP1 DHFR ATP6V0D1 UQCRC2 LUC7L3 AP1S1 THNSL1 TXNDC9 SNRPA1 TIMM23 ELOB AGTPBP1 ATP2A3 GSK3B HNRNPUL1 THYN1 SLC12A7 HNRNPD TRMT5 IGF2BP1 HNRNPA0 NELFB TM9SF2 TYW1 SAMD9 IWS1 UBE2E2 DHX9 TRNT1 SRSF1 SCAP CNOT2 COG1 CBX5 ARL3 TMEM126A LUC7L SRSF10 TIMM17B MRTFB CAMK1D ESS2 PCBP2 RPL22 ENOPH1 PRP4K CLPP EIF4A3 RDH11 ZNF326 VDAC3 EIF3E MAP2K1 EIF1AX ORC4 PUSL1 HDDC2 NUP160 SASS6 PARP1 RPRD1B EHD1 EIF3F HNRNPAB RBM12B THOC6 AK6 SF3A2 PPP2R5A CORO7 CMPK1 CLPTM1 GIGYF2 SCAMP3 EIF2D GET3 GTSE1 QRICH1 NUDT4 DDX46 COPZ1 GRPEL1 EEF1AKMT2 ARHGAP1 CDK18 FDXR TP53RK MYEF2 PDIA6 YARS1 HS1BP3 WDHD1 YTHDF2 HGH1 PTPRK NCOA5 MTX1 RBM34 TRA2B OXCT1 APTX CUL4B BRD4 DRG1 PDZD11 USP13 ACAT1 MCM2 MCUB WDR4 SPATS2L AHCYL1 BZW1 EPM2AIP1 RBBP4 YTHDF3 USP54 FBXO21 DDX6 THOC1 ENO1 AGPAT5 STXBP2 TOMM40 HNRNPA3 SMC6 VCPIP1 CDK12 CMTR1 RPL7L1 ACSF3 RBM7 PMPCB SRPK2 VIM SLC20A2 DPY19L1 SRP14 CNTRL RFX3 RAP1A ME2 KTI12 MDN1 NUDT2 DLAT MICU2 GEMIN6 NELFE LARS2 RPS28 MED11 SH2D3C USP48 GATAD2B ATP5PO ANKMY2 CHD4 TSFM COTL1 OXA1L ADSL PUS1 DTYMK SUPT16H MBD3 PPP1R12C FLOT1 XRCC3 PSMD4 PCYT1A NDUFAF4 SLC25A15 CCT6B HYOU1 AP4B1 POLR2E PPFIBP1 MTCH2 FASTKD4 SF3B6 IMP4 TARDBP PAK4

Column: Table_2.xlsx-1min_2fold_enriched_NSM2-protein_name
Genes (309): AP3M1 EEF1E1 NDUFA9 SFXN1 SEC11A CAMK2G ARL1 MMS22L ATAD3A UPF3B RINT1 KIF1B THEM6 NUDT2 ANKMY2 AGPAT5 ABHD14B CDK4 DDX3X CCT6B UFM1 HUWE1 TMEM126A LONP1 DTYMK NDUFS2 AMPD2 ZBED4 AFAP1 TNPO2 ARHGAP15 YARS1 PSMD12 RMDN3 DNAJB11 LRRC42 BEND3 TNPO1 PDIA4 RPL14 ATP5F1B OXA1L XRCC6 TUBB NUBP2 OXSR1 MLLT11 VRK1 SRP68 WDR82 GLMN PSMD3 ALG8 PDS5A PHB1 NCLN RUSF1 RPLP0 MCM3 GPN1 ARCN1 GNL2 KDM2A ACAA1 CBX3 SLC25A17 MAP2K1 SRRT PDXDC1 SMYD3 STOM PGM2 MOB1B LYPLAL1 TYMS TFB2M ELAVL1 PHB2 ALAS1 RAB3GAP2 MRPS21 SNX8 AIMP1 SAMM50 RIGI SNRNP200 PSMD11 GPHN PYGB MITD1 PER1 ESF1 MBD3 DDX51 UBE2S EIF4A3 CSNK2A2 WDR12 FBXO7 MCM2 TUBA1C NTHL1 SRP14 TMED10 GLS RAB5B APTX INTS11 LRWD1 FANCG MCM4 EIF5B TRIM4 GALK1 SNRPD3 MRPL39 FOXRED1 KRR1 VDAC2 TMEM33 ERAP2 CDK2 TRAPPC1 NDUFA5 VDAC1 EEF1A1 RPS24 TUBB4A COPB2 THOC1 MDN1 PDCD2 PRPF31 NUP210 ZMYM1 ATP5MF-PTCD1 TOP1MT AKT1 IDH3A EIF3F RPS6KA1 MAK16 PRPS2 INTS13 DHX9 SSRP1 KRT17 NDUFB10 LCLAT1 ANAPC7 CLPB MARS1 ELP1 FBXL18 SURF2 RPL31 LSM4 XRCC5 DHX40 POC5 RGS12 PSMA2 EXOSC9 MORF4L1 TUBGCP2 DNAJC11 ARF4 TELO2 PPIH IGF2BP3 NMD3 RAP1GDS1 SKP2 SF3B6 RAD54B ZCCHC4 TBP TRNT1 FARS2 GAPDH DHX30 EEF1AKMT2 PRIM2 MRPS25 PDIA6 CDK6 DAPK3 EPRS1 POLRMT SLC25A5 FASTKD2 DDX39A POLDIP2 ACADVL PMPCB TUBB2A DEPDC1B KTI12 HDAC2 GUF1 THAP11 VIPAS39 PRIM1 ORC3 DDX18 IPO5 NUP98 RPS6KA3 VPS13C CCT6A AP2A2 NDUFA6 MED16 PPTC7 RPL22L1 SPAST COMMD4 MICU2 DDX52 DCP1B USP3 MED23 SBNO1 TMEM147 CSNK1E NDUFB3 LDHA PRPF3 DDX55 SH3KBP1 AP1G1 PRDX6 GRSF1 RPP30 SLC30A7 CAND1 NDUFA13 USP37 SF3B1 RPS13 PPP2R5E GDAP2 GSK3B MTFP1 AP3S1 WDR5 FASTKD4 RPL23 RAF1 TKFC TSFM DHFR RPL22 CHURC1 RECQL5 RFC5 PDHB CMSS1 GTF3C5 ROCK1 KPNA2 RPL9 HDLBP DHX57 DIS3 WDR36 UPF2 PIGT GOLPH3 EXOC8 FASN PSMA4 STAT1 NEK7 LBR EIF4A1 EIF2B1 MEN1 SLC25A4 DTX3L HGH1 RSRC1 VDAC3 BCL7C ORC5 NONO TJP2 MRPS2 MICU1 COPZ1 DDX1 CCNH DGKA ATP6V1F FBXO21 MAD2L2 MFN1 ALG5 GCDH FBXL12 COPG1 EIF1AX NOP9 ZNF48 TBCD MYEF2 HNRNPH1 UQCRC2 CSTF1

Column: Table_2.xlsx-2min_2fold_enriched_NSM2-protein_name
Genes (82): TOP1 OXCT1 USO1 FASTKD4 PGM2L1 MYC ADPRS CHD1 HSD17B4 DARS1 POLR1G TMEM68 POP1 TBL1XR1 MEN1 PELP1 BRD4 TWNK RDH11 SMARCD2 UBE2E2 RPL26L1 GBP1 TBC1D15 PDXP HPF1 ATP6V0D1 EXOC2 CLPP CUX1 RAD17 COQ5 PTRH2 GALK1 PRDX4 AGPAT5 EIF3F MTX1 COASY USP6NL PSMD8 CYB5R4 MRTO4 CSTF2T IGF2BP1 TKFC DDX46 ACSS1 SLC20A2 SF3A2 COG6 HNRNPL BCCIP KMT2C SYNJ2 NCOA5 SCYL2 VRK1 YARS1 SRSF2 BRD1 FDXR PPP3CA VARS2 ASH2L THNSL1 INTS3 CDK7 MAP4K1 DPM1 RAB27A SNF8 SFXN1 RBBP4 GATAD2B WDR4 PCYT1A PPP1R13B NSMCE3 XRCC3 COG4 HYOU1

Column: Table_2.xlsx-5min_2fold_enriched_NSM2-protein_name
Genes (17): FASTKD4 COPZ1 USP54 MCM2 SRSF8 NAT1 APTX DNAJC10 TXNDC9 DTYMK GLS RBM7 ENOPH1 HYOU1 MYD88 TSFM ANKMY2

Column: Table_2.xlsx-2min_CRAPome_filtering-protein_name
Genes (66): SYNJ2 SMARCD2 PSMD8 PGM2L1 ATP6V0D1 USO1 GALK1 CYB5R4 XRCC3 SLC20A2 PCYT1A SCYL2 POP1 FDXR TKFC EXOC2 HSD17B4 NSMCE3 VRK1 PPP1R13B TWNK PPP3CA HPF1 COASY RDH11 THNSL1 COG4 TBC1D15 CUX1 GBP1 CDK7 KMT2C MRTO4 RAB27A PDXP VARS2 MEN1 DPM1 PELP1 CLPP BCCIP INTS3 MYC COG6 AGPAT5 SNF8 ACSS1 ASH2L BRD1 FASTKD4 OXCT1 UBE2E2 USP6NL TBL1XR1 PTRH2 CHD1 NCOA5 SFXN1 BRD4 COQ5 MTX1 RAD17 WDR4 TMEM68 MAP4K1 HYOU1
